Paper: PMC5529966
Source: Rummagene, which extracts columns of genes from supplementary tables. Genes are given as human symbols even where the study used another organism, and not in the table's order.

Column: gutjnl-2015-309595.nxml--Gene
Caption: abundance of the six bacterial clusters was associated with distinct mucosal gene expression profiles (**table 2**)  Correlations between the expression of genes involved in inflammation and cancer progression and the abundance of CAGsIL-23MMP13MyCSERP1STAT3CCL20CXCL1IL-17a
Genes (5): CCL20, CXCL1, MMP13, SERP1, STAT3
